Paper: PMC7838438
Gene lists read by software from the paper's tables and supplementary files (Rummagene). Names were converted to human gene symbols, whatever the organism studied; row order is not kept.

Column: Table_2.docx-0-Gene_name
Caption: 25 genes with the highest FC for M0 (Supplementary Table 1) and for iDC (**Supplementary Table 2**)  Click here for additional data file
Genes (24): ALDH1A2 AQP9 CCL22 CCN4 CD274 EHF F3 GJB2 IL13RA2 INHBE KCNK3 MMP7 NPR1 NR4A3 SCIMP SERPINB12 SERPINB13 SERPINB3 SERPINB4 SLC1A2 SPINT2 TFPI2 TGM2 VCAM1

Column: Table_6.docx-0-Upstream_Regulators
Caption: As shown in **Supplementary Table 6**  Click here for additional data file
Genes (8): ECSIT IFNG IL1B IL27 LY6E TLR2 TLR4 TNF

Column: Table_1.docx-0-Gene_name
Caption: further analyzed based on the top 25 genes with the highest FC for M0 (**Supplementary Table 1**)  Click here for additional data file
Genes (24): ANTXR1 C3AR1 C3orf80 CD180 CHODL CHRM3 CYBB DYSF EDNRA GALNT16 HEY2 IL7R KCNMA1 MMP2 PLK2 PPFIA2 PRR5L S1PR1 SERPINI1 SLC9A9 TLR7 UST WIPF3 ZC3H12D

Column: Table_5.docx-0-Gene_name
Caption: below 20 (Figures 7A,B), for which details can be found in Supplementary Tables 4, **5**  Click here for additional data file
Genes (6): AKTIP CD6 OR8A1 SOD2 TNFAIP6 UGT1A5

Column: Table_4.docx-0-Gene_name
Caption: transcribed genes was below 20 (Figures 7A,B), for which details can be found in **Supplementary Tables 4**  Click here for additional data file
Genes (17): ACKR3 AMPD3 CRIM1 EBI3 HLA-DQA2 ID1 ID3 IDO1 IL18R1 MBNL2 SLC2A6 SOD2 SUMO4 TAF7 TNFAIP6 TNFRSF9 TNFSF18

Column: Table_3.docx-0-Upstream_Regulators
Caption: individual upstream regulators, which provides insights into potential activation or inhibition. As shown in **Supplementary Table 3**  Click here for additional data file
Genes (13): CD40 CD40LG ECSIT GAPDH IL17A IL6 LY6E TGFB1 TLR4 TNF TNFRSF1A TREM1 TSLP

Column: Table_7.docx-0-Phenotypic_markers
Caption: in line with other studies (62, 63). The transcription levels of the surface markers (**Supplementary Table 7**)  Click here for additional data file
Genes (48): CD101 CD109 CD14 CD151 CD163 CD164 CD180 CD1B CD1C CD1E CD209 CD22 CD226 CD244 CD274 CD276 CD320 CD36 CD38 CD3G CD4 CD40 CD44 CD47 CD52 CD53 CD55 CD58 CD59 CD63 CD70 CD79A CD81 CD82 CD83 CD84 CD86 CD9 HLA-A HLA-B HLA-C HLA-DPA1 HLA-DPB1 HLA-DQB1 HLA-DQB2 HLA-DRA HLA-DRB1 HLA-DRB5

Column: fnut-07-612397.nxml--Cytokine
Caption: differential transcription level in M0 following incubation with any BLG sample are presented in **Table 1**  Transcription fold change of cytokine genes in M0 incubated with BLG samplesIL23AIL32CCL1CCL4CCL5CCL19CCL22CXCL3CXCL8CXCL10CXCL11
Genes (11): CCL1 CCL19 CCL22 CCL4 CCL5 CXCL10 CXCL11 CXCL3 CXCL8 IL23A IL32
